Source: Rummagene, which extracts columns of genes from supplementary tables. Genes are given as human symbols even where the study used another organism, and not in the table's order.

Genes (5): HPRT1, IL6, CCL2, GAPDH, PTGS2
Column: main.nxml--Genes
Caption: used as an internal control for each sample. Primers used for qRT-PCR were as **Table 1**  Sequence of employed primersGAPDHβ-actinHPRT1COX-2IL-1βIL-6TNF-αCCL2iNOS

Paper: PMC8474496
